Paper: PMC3296903
Source: Rummagene, which extracts columns of genes from supplementary tables. Genes are given as human symbols even where the study used another organism, and not in the table's order.

Column: v1.xml-Table_3-Genes_Targeted
Genes (17): CD209, CTLA4, FAS, FASLG, HLA-E, HLA-G, IL10, IL12B, IL18, IL1B, IL2, MICA, NFKB1, PIGR, TAP1, TLR10, TLR3

Column: v1.xml-Table_4-Genes_Targeted
Genes (13): CYP1A1, CYP2E1, ERCC1, ERCC2, GSTM1, GSTP1, GSTT1, MPO, NAT2, NQO1, XPC, XRCC1, XRCC3

Column: v1.xml-Table_5-GenesTargeted
Genes (21): ACE, BIRC5, BPIFA1, DLEC1, DNMT3B, EGF, EGFR, MDM2, MMP1, MMP12, MMP13, MMP2, MMP3, MMP7, MMP9, MTHFR, N4BP2, TERT, TP53, VDR, VEGFA
